Paper: PMC12455268
Gene lists read by software from the paper's tables and supplementary files (Rummagene). Names were converted to human gene symbols, whatever the organism studied; row order is not kept.

Column: TAN-106-e70400.nxml-TABLE_4-Locus
Genes (13): KIR2DS5, KIR2DL4, KIR2DL3, KIR2DS1, KIR2DL2, KIR3DL1, KIR2DS3, KIR2DS4, KIR2DL1, KIR3DL3, KIR3DS1, KIR2DS2, KIR3DL2
